Paper: PMC12635866 (part 2 of 2)
Source: Rummagene, which extracts columns of genes from supplementary tables. Genes are given as human symbols even where the study used another organism, and not in the table's order.

Column: ALZ-21-e70930-s003.xlsx-DEGs_PS-5X-gene
Genes (723): ABCA1, ABCG2, ACOT11, ACTB, ACTG1, ACY3, ADGRE2, ADGRG1, AFF3, AGL, AGR2, AIDA, AKAP7, ALCAM, ANKRD22, ANXA3, ANXA5, APOBEC3C, APOC1, APOC2, APOE, APOL6, ARHGAP22, ARHGAP26, ARID4A, ARID4B, ARID5B, ARMH1, ARSD, ASAH1, ATF3, ATF5, ATOX1, ATP1B1, ATP6V1F, B2M, BATF, BATF3, BAZ1A, BAZ1B, BBC3, BBLN, BCL2, BCL2A1, BCL3, BCL6, BCL7A, BCO2, BCORL1, BEX2, BEX4, BHLHE41, BIN1, BOLA3, BST2, BTG1, BTG3, BTN3A2, C12orf75, C15orf40, C1orf162, C1orf54, C2, C3AR1, CACNA1D, CACNB4, CALM1, CALR, CAMK2D, CAPG, CARD14, CASP4, CAST, CCDC137, CCDC174, CCDC82, CCL2, CCL3, CCL3L1, CCL4, CCL4L2, CCL8, CCND1, CCR1, CCSAP, CD14, CD180, CD36, CD37, CD40, CD48, CD69, CD7, CD74, CD83, CD9, CDKN1A, CDKN1C, CEBPB, CEBPD, CECR2, CELA1, CENPK, CFD, CFDP1, CH25H, CHCHD5, CHDH, CHI3L1, CHST11, CIITA, CIMAP1B, CITED4, CKAP2, CKB, CLEC19A, CLEC2D, CLEC7A, CLEC9A, CLIC3, CLIC4, CMKLR1, CMYA5, CPEB4, CPNE3, CPQ, CPVL, CREB5, CREM, CSF1, CSRNP1, CST3, CSTB, CTSD, CTSL, CWC22, CXCL10, CYB5D2, CYFIP2, CYP20A1, DAB2, DAPP1, DBF4, DBF4B, DBI, DDIT3, DDIT4, DDX21, DDX60, DDX60L, DENND1B, DFFA, DHRS7, DHRS9, DIAPH1, DIP2C, DLEU7, DNAJA1, DNAJC1, DNAJC28, DSTYK, DUSP1, DUSP2, DUSP5, DUSP6, DYNLL1, DYNLT1, EBI3, EEF1A2, EGFL7, EGR1, EGR2, EGR3, EIF2AK2, EIF2S2, EIF3A, EIF3J, ELL2, EMB, EMC10, ENPP2, ENTPD5, EPB41, EPB41L2, EPHB2, EPSTI1, ERAP2, FABP5, FADS1, FAM107B, FAM114A1, FAM171B, FAM20C, FAM241A, FBXL16, FBXL20, FBXW7, FCGR1A, FCGR2A, FCGR3A, FFAR2, FFAR4, FGD4, FLT1, FMNL2, FNIP2, FOLR2, FOS, FOSL1, FPR1, FSCN1, FTH1, FXYD1, FXYD5, GADD45B, GALNT1, GAN, GAS6, GBP1, GBP3, GBP4, GCC2, GCH1, GK5, GLDN, GLRX, GLTP, GMCL1, GMEB1, GNB5, GOLGA2, GOLGA4, GP9, GPATCH4, GPM6A, GPR65, GPR84, GSTM3, GYPC, H1-0, H1-10, H1-2, H2BC15, H4C2, HACD4, HAMP, HAPLN3, HBB, HBD, HBEGF, HDAC9, HEBP2, HELZ2, HERC5, HERC6, HEXB, HIGD2A, HLA-A, HLA-B, HLA-C, HLA-DMA, HLA-DMB, HLA-DPA1, HLA-DPB1, HLA-DQA1, HLA-DQA2, HLA-DQB1, HLA-DRA, HLA-DRB1, HLA-DRB5, HLA-F, HMOX1, HNRNPAB, HPSE, HRH1, HSBP1L1, HSP90AA1, HSP90AB1, HSP90B1, HSPA1A, HSPA1B, HSPA5, HSPA6, HSPA8, HSPB1, HSPH1, HYCC1, ICAM1, ICOSLG, ID2, IER2, IER3, IER5, IER5L, IFI27, IFI35, IFI44, IFI44L, IFI6, IFIH1, IFIT1, IFIT2, IFIT3, IFITM1, IFITM2, IFITM3, IFT74, IGF1, IGSF10, IGSF21, IK, IL18, IL1A, IL1B, IL1RN, IL21R, IL3RA, IL4I1, IL6, IMMT, INHBA, INPP1, INTS6, IPCEF1, IRF1, IRF2BPL, IRF7, IRF9, ISG15, ISG20, ITGA6, ITGAX, ITGB3BP, JAG1, JUN, JUNB, KANK2, KCNMA1, KCNMB1, KDM6B, KIF26B, KLF10, KLF2, KLF6, KLF7, KLF9, KLHL23, LACTB, LAP3, LARP1B, LCP2, LDHA, LDLR, LGALS1, LGALS3, LGALS3BP, LGMN, LILRA2, LILRA4, LILRB2, LILRB4, LIMA1, LIMK2, LIMS1, LIPA, LMLN, LMO4, LPL, LRRC58, LRRC75A, LRRCC1, LY6E, LYRM7, LYST, LYVE1, MAFB, MANF, MAP3K20, MAP7D3, MAPK6, MATK, MCF2L, MCUR1, METRNL, MFHAS1, MFSD2A, MIEF1, MIMS2, MIS18BP1, MITF, MMP2, MMRN1, MNDA, MORC1, MRC1, MRPS33, MS4A4A, MS4A6A, MS4A7, MSR1, MT1M, MT3, MTHFD2, MTHFR, MTLN, MX1, MX2, MYC, MYO1E, MYO9A, NAB2, NABP1, NAP1L1, NBL1, NCF1, NCKAP5, NCOA7, NDUFA3, NDUFAF2, NECTIN3, NEDD1, NEK6, NFKB1, NFKB2, NFKBIA, NFKBID, NFKBIZ, NIBAN1, NICOL1, NOP14, NR1D2, NSA2, NT5C3A, NUBPL, NUDT14, OAS1, OAS2, OAS3, OASL, ODF2L, OGFRL1, OLFM1, OLFM2, OLFML2B, OLFML3, OLR1, OPN3, OR52K1, ORAI2, OSBPL6, OSM, P2RY14, PARP14, PARP9, PCNT, PCNX4, PDE4B, PDGFA, PDIA3, PDIA4, PDIA6, PDK4, PDPN, PECAM1, PHACTR1, PHYHIPL, PILRA, PIM1, PIM3, PLA2G7, PLAC8, PLAT, PLAUR, PLEK, PLEKHH3, PLEKHM3, PLK3, PLSCR1, PLXND1, PMAIP1, PMEPA1, PMM2, PNPT1, POLE4, POLR1G, POLR2L, POU2F2, PPA1, PPM1K, PPP1R15A, PRDX1, PRKCB, PSD3, PSIP1, PSMB9, PSMD14, PSME1, PSME2, PTGER4, PTMS, PTPN2, PTPN7, PTPRN2, PUS7L, PYGL, RAB29, RAB42, RABGAP1L, RAMP1, RAP2B, RAPGEF2, RAPGEF4, RASGEF1B, RASGRP3, RASSF8, RBBP6, RBM41, RD3, REL, RELB, REST, RGCC, RGL1, RGS1, RGS16, RGS18, RHOB, RHOBTB3, RIF1, RMI1, RNASE1, RNASE6, RNF213, RREB1, RRM2B, RSRC1, RTF1, RTTN, RUNX1, RUNX3, RWDD1, S100A11, S100A4, S100A6, S100A8, S100A9, S100B, SAMD9, SAMD9L, SCIN, SCPEP1, SDF2L1, SELENOP, SELL, SERBP1, SERPINA1, SERPINB9, SERPINF1, SERPING1, SESN3, SETD2, SFMBT2, SGK1, SH3BGRL3, SH3GLB1, SHFL, SIGLEC1, SIL1, SKAP2, SLAMF7, SLC11A1, SLC16A3, SLC1A2, SLC1A3, SLC2A3, SLC35E3, SLC4A4, SLC7A8, SLFN5, SMARCA1, SMC1A, SMC3, SMCO4, SMIM1, SMIM14, SMIM29, SMYD3, SNAP25, SNCA, SNTB2, SNX22, SOCS2, SOCS3, SOCS6, SOD2, SOX4, SP110, SPATA13, SPATA6, SPATS2L, SPDL1, SPP1, SPTLC2, SQLE, SRBD1, SRGAP2B, SRGAP2C, SRGN, SSBP2, ST3GAL1, ST3GAL5, STAB1, STAG2, STAT1, STAT2, STMN1, STMN2, STX11, STX2, SYAP1, SYF2, SYNDIG1, SYP, SYT17, SYT6, TAP1, TAP2, TARS1, TARS3, TASL, TBX19, TCEAL4, TCEAL8, TCEANC2, TCF4, TDG, TGFBR1, TIFA, TIGD4, TIPE1, TLE3, TLE4, TLR2, TMCO6, TMEM121B, TMEM176A, TMEM176B, TMEM236, TMEM52B, TMEM87B, TMSB10, TNFAIP2, TNFRSF10A, TNFRSF12A, TNFSF10, TNFSF13B, TNFSF15, TNFSF18, TNK2, TNRC6B, TNRC6C, TOP1, TPM3, TRIB1, TRIM14, TRIM22, TRIM24, TRMT6, TUBA1A, TUBA1B, TUBA4A, TUBB, TUBB2A, TXNIP, TYMP, UBE2J1, UGCG, UNC5B, UQCC6, USF3, USP1, USP16, USP18, USP53, USP8, VIM, VSIG4, WARS1, WIPF3, XAF1, XBP1, XIAP, XPC, XRN2, YWHAH, ZBTB20, ZC3H15, ZC3HAV1, ZCCHC10, ZCRB1, ZFHX3, ZFP36, ZFP36L1, ZFR, ZKSCAN1, ZMYND11, ZMYND8, ZNF107, ZNF117, ZNF26, ZNF292, ZNF493, ZNF525, ZNF593, ZNF605, ZNF626, ZNF714, ZNF721, ZNF791, ZNF891, ZNF90, ZNRD2, ZSWIM6

Column: ALZ-21-e70930-s002.xlsx-Pseudobulk_5x_vs_WT-Gene
Genes (71): ABCG2, ADAP2, ALOX5AP, APLP2, APOC1, BIN1, C1QA, CACNB4, CALR, CH25H, CPVL, CRELD1, CRELD2, CYTH4, DNAJB11, DNAJC3, EPSTI1, FCGR2A, FCGR3A, FGL2, FKBP2, HP1BP3, HPGDS, HSP90AA1, HSP90AB1, HSP90B1, HSPA5, HSPH1, ID2, IFI27, IFI44L, IFI6, IFIT1, IFIT2, IFIT3, IFITM3, IGSF21, IRF7, ISG15, JUN, LAP3, LY6E, MANF, MLEC, MRC1, MX1, OLR1, P4HA1, PDIA3, PDIA4, PDIA6, PDPN, PILRA, PPIB, PTMS, RNASE6, RPL39, RPS10, RPS27, S100A11, SAMD1, SAMD9L, SDF2L1, SLC7A8, SOCS6, SPCS3, STAT1, TMEM50B, TYMP, XAF1, XBP1

Column: ALZ-21-e70930-s002.xlsx-Pseudobulk_PS19_vs_WT-Gene
Genes (339): A2M, AAK1, ABCA1, ABCG1, ABHD3, ADAM9, ADCY7, ADPGK, ADRB2, AIF1, ANKLE2, ANKRD12, APLP2, APOC2, APP, ARF5, ARID3A, ARL6IP4, ARL6IP5, ARMH4, ARPC1B, ASAH1, ASCC2, ATP5MC2, ATP6AP2, BHLHE41, BIN2, BLNK, BRI3, BST2, BTG1, C2, C2orf68, C3, C3AR1, C5orf15, CACNB4, CALR, CANX, CAT, CBFA2T2, CCL2, CCR1, CCZ1, CD59, CD68, CDK11A, CFLAR, CHN2, CHST12, CITED2, CNBP, COL8A2, COLGALT1, COQ2, COX4I1, CPVL, CREG1, CSF1R, CSF2RA, CSF3R, CST3, CTSB, CTSC, CTSL, CTSS, CX3CR1, CYBA, CYFIP1, CYTH4, DDOST, DDX39B, DDX3X, DDX5, DEGS1, DENND3, DHRS7, DNAJB11, DNAJC3, DNPH1, DYNC1I2, DYNLL1, EDF1, EEF1A1, EEF1D, EIF1, EIF2AK2, EIF3E, ERP44, ETV5, ETV6, FAU, FCGR1A, FCGR2A, FCGR3A, FGD2, FGL2, FIS1, FOS, FOXN3, FRMD4A, FSCN1, FTH1, FTL, GAL3ST4, GALNT1, GALNT10, GCC2, GLG1, GNG5, GOLGB1, GPN3, GPR34, GPX4, H4C3, HAVCR2, HERC2, HERPUD1, HLA-DMB, HNRNPA1, HNRNPL, HSD17B12, HSP90AA1, HSP90AB1, HSP90B1, HSPA5, HSPA8, HSPD1, IER3, IFI44L, IFNAR1, IKZF1, IL13RA1, IL1B, IL6R, INPP5D, IRF8, ISG15, ITGB5, ITM2C, KCTD12, KIF5B, KRTCAP2, LAIR1, LAMP1, LAMTOR4, LHFPL2, LILRB4, LMAN1, LPAR5, LPAR6, LRRC4, LST1, LTC4S, M6PR, MAF, MAN2B1, MANBA, MCF2L, MEF2A, MEF2C, MERTK, MIA3, MICOS13, MIF, MKNK1, MLEC, MNDA, MPPE1, MRC1, MRC2, MT-ATP6, MT-CO1, MT-CO3, MT-CYB, MT-ND1, MT-ND3, MYADM, MYO9B, N4BP2L2, NARS1, NCOR1, NDUFA13, NDUFB1, NDUFS7, NPM1, NRROS, NT5C, OS9, OSBPL11, OTULINL, P3H2, P4HA1, PABPC1, PABPC4, PARP14, PDIA3, PDIA4, PDIA6, PDK4, PFDN5, PFN1, PGM2, PLAT, PLEKHJ1, PLXDC1, PMS2, POLD4, PPP1R3E, PPT1, PRNP, PSAP, PSMB10, PTAFR, PTGS1, PTPMT1, RASA4, RB1, RBM23, RCSD1, RENBP, RGL3, RGS12, RHBDF2, RNF130, RNF145, RNF181, RNF216, RPL10, RPL11, RPL12, RPL13, RPL15, RPL17, RPL18, RPL18A, RPL19, RPL23, RPL24, RPL28, RPL29, RPL30, RPL32, RPL35, RPL36A, RPL36AL, RPL37, RPL37A, RPL38, RPL39, RPL7A, RPL8, RPL9, RPLP1, RPLP2, RPN1, RPN2, RPS10, RPS11, RPS12, RPS13, RPS14, RPS15, RPS15A, RPS16, RPS17, RPS18, RPS19, RPS21, RPS23, RPS24, RPS25, RPS27A, RPS29, RPS3, RPS4X, RPS5, RPS7, RPS8, RPS9, RRBP1, RTN3, RYR1, S100A11, SAMD1, SAMSN1, SARAF, SAT1, SCPEP1, SEC62, SERF2, SFMBT2, SH3BGRL3, SIGLEC10, SKP1, SLC1A3, SLC2A5, SLC7A7, SLC7A8, SLCO2B1, SNX18, SOCS6, SON, SORT1, SPECC1, SPG7, SRGAP2, SRGAP2B, SRGAP2C, ST6GAL1, ST8SIA4, STOM, TACC1, TAGAP, TAPBP, TASL, TMBIM6, TMEM106A, TMSB10, TMSB4X, TMT1A, TREM2, TRIM8, TSC2, TSPAN3, TYMP, TYROBP, UBA2, UBA52, VSIG4, WDR37, WLS, XBP1, ZFP36L1, ZNF397, ZNF644, ZNF708, ZNG1A, ZNG1E

Column: ALZ-21-e70930-s002.xlsx-Pseudobulk_PS-5X_vs_WT-Gene
Genes (664): ABCG2, ABR, ABRACL, ACTG1, ACTR2, ACY3, ADAP2, ADAR, ADGRG1, ADORA3, ADRB2, AFF3, AIG1, AKAP17A, ALOX5AP, ANKRD12, ANKRD13D, AOAH, AP1B1, APBB1IP, APLP2, APMAP, APOC1, APOC2, APOE, APOL6, APP, APPL2, ARF1, ARHGAP21, ARHGAP30, ARHGAP45, ARHGDIB, ARHGEF2, ARID3A, ARL11, ARL6IP5, ASAH1, ATF6B, ATOX1, ATP2B1, ATP5F1D, ATP5F1E, ATP5MC2, ATP5MG, ATP5MJ, ATP5MK, ATP6V1F, B2M, BBLN, BCO2, BHLHE41, BIN2, BLOC1S1, BOD1L1, BRI3, BST2, C1orf54, C2orf68, C3, C5AR1, C5AR2, C6orf62, CACNB4, CALR, CANX, CAT, CBX6, CCDC88B, CCL2, CCND1, CD151, CD33, CD4, CD47, CD74, CD83, CD84, CD86, CDKN1B, CEBPB, CECR2, CFLAR, CH25H, CHCHD10, CHD7, CHMP5, CHN2, CHORDC1, CIMAP1B, CIRBP, CKS2, CLEC7A, CLIC1, CLPTM1L, CMTR2, CNBP, COLGALT1, COMMD6, COPS9, COX6A1, COX6B1, COX6C, COX7A2, COX7B, COX7C, COX8A, CPED1, CPVL, CRELD1, CRELD2, CSF1R, CSF2RA, CSF3R, CSGALNACT1, CST3, CSTB, CTNND1, CTSS, CTTNBP2NL, CX3CR1, CYBB, CYBC1, CYFIP1, CYSLTR1, CYTH4, DAAM1, DAB2, DAGLB, DBI, DDIT3, DDOST, DDX17, DDX39B, DDX5, DDX60, DDX60L, DEGS1, DELE1, DENND11, DENND3, DEPTOR, DGKZ, DHRS3, DIAPH2, DISC1, DLEU7, DNAJA1, DNAJB11, DNAJC10, DNAJC3, DOCK10, DOCK2, DOCK8, DRAP1, DTX3L, DUSP6, DYNLL1, DYNLT1, EEF1A1, EGFL7, EIF1, EIF2AK2, EIF3E, EIF3K, EIF4A3, ELF1, ELMO1, ELMOD3, EMB, ENG, ENTPD1, EPB41L2, EPN1, EPSTI1, ERP29, ERP44, ESD, ETS2, ETV5, EVL, EXOC7, FAM120AOS, FAM133B, FAU, FCGR2A, FCGR3A, FCGRT, FCHSD2, FGL2, FHIP2B, FIS1, FKBP2, FMNL1, FOLR2, FOXN3, FRMD4A, FRMD4B, FRRS1, FSCN1, FTH1, FTL, FUOM, FUS, GAK, GAL3ST4, GALNT10, GATAD1, GATM, GCC2, GIMAP1, GIMAP4, GIMAP8, GLG1, GLIPR1, GNG5, GNPTAB, GOLGB1, GPBAR1, GPN3, GPX4, GRAMD1A, GRB2, H1-10, H2AC6, H2AZ1, H4C3, H4C5, HBD, HCK, HDLBP, HERC5, HERPUD1, HIGD2A, HLA-A, HLA-B, HLA-C, HLA-DMA, HLA-DMB, HLA-DPA1, HLA-DPB1, HLA-DQA2, HLA-DRA, HLA-DRB1, HLA-DRB5, HLA-F, HM13, HMGB1, HNRNPC, HNRNPH1, HOOK2, HP1BP3, HPSE, HSD17B12, HSP90B1, HSPA1B, HSPA5, HSPE1, HSPH1, HTRA1, ICA1, IER3, IFI27, IFI35, IFI44, IFI44L, IFI6, IFIT1, IFIT2, IFIT3, IFIT5, IFITM2, IFITM3, IFNGR1, IFT74, IGSF21, IGSF6, IKZF1, IL13RA1, IL6R, IL6ST, INAFM2, INPP5D, IPCEF1, IRF1, IRF2BP2, IRF7, IRF8, IRF9, ISG15, ITGAM, ITGAX, ITGB5, ITM2C, ITPR2, ITPRIPL2, IVD, JAG1, JUN, JUND, KANK2, KDELR2, KIAA0930, KIAA2013, KTN1, LAIR1, LAMP1, LAP3, LAPTM5, LEPROT, LGALS3BP, LGALS9, LHFPL2, LILRB4, LIMD2, LMAN1, LMAN2, LPAR5, LPIN2, LRP1, LRRC4, LTC4S, LY6E, LY86, LYVE1, MACF1, MAFB, MAFG, MAML2, MAN2B1, MAP4K4, MCF2L, MEF2A, MERTK, MIA3, MIDEAS, MILR1, MIS18BP1, MKNK1, MLEC, MLLT6, MNDA, MPHOSPH8, MRC1, MRC2, MRPL41, MSN, MT-CO1, MT-CO3, MT-CYB, MT-ND1, MT-ND4, MT-ND5, MTDH, MTSS1, MX1, MX2, MYADM, MYL6, MYO1F, MZT2B, NAGK, NAMPT, NAP1L1, NCKAP1L, NCKAP5, NCOR2, NDRG2, NDUFA2, NDUFB1, NDUFB2, NDUFB4, NDUFS5, NEDD8, NINJ1, NISCH, NOP10, NRP1, NUDT3, OAS1, OAS2, OCIAD1, ODC1, OLFML3, OLR1, OS9, OST4, P2RX7, P2RY12, P2RY13, P3H2, P4HB, PARP1, PARP10, PARP14, PARP9, PDIA3, PDIA4, PDIA6, PDPN, PFDN5, PFN1, PHF11, PIK3IP1, PILRA, PIP5K1B, PJA2, PLAAT3, PLAT, PLSCR1, PLTP, PLXDC1, PMEPA1, PNISR, PNN, PNRC1, POMP, PPIA, PPIB, PPM1F, PPM1K, PPP1R10, PPP1R3E, PRAG1, PRH1, PRKCA, PRPF38B, PRPF8, PSAP, PSMA2, PSMB8, PSMB9, PSME1, PSME2, PTAFR, PTGS1, PTMS, PTPRE, PTTG1IP, RAB32, RAB3IL1, RABGAP1L, RACK1, RBM19, RBX1, RCN3, RCSD1, RERE, RGL3, RGP1, RGS1, RHBDF2, RNASE6, RNF213, RNF216, RNF41, RPL10, RPL11, RPL12, RPL13A, RPL14, RPL18, RPL18A, RPL19, RPL26, RPL28, RPL29, RPL30, RPL32, RPL34, RPL35, RPL35A, RPL36, RPL36AL, RPL39, RPL41, RPL7A, RPL7L1, RPLP1, RPN1, RPN2, RPS10, RPS12, RPS14, RPS15, RPS15A, RPS18, RPS19, RPS20, RPS24, RPS25, RPS26, RPS27, RPS28, RPS4Y1, RPS5, RPS6KA5, RPS9, RSRP1, S100A11, SALL1, SAMD9, SAMD9L, SAT2, SCIN, SCN1B, SEC61G, SEC62, SEL1L, SELENOH, SELPLG, SEMA4D, SERF2, SERPINB6, SF1, SF3B2, SFMBT2, SGK1, SH3BGRL, SH3BGRL3, SHFL, SHISA5, SIGLEC10, SINHCAF, SIPA1, SIPA1L2, SLC12A9, SLC16A3, SLC25A37, SLC2A5, SLC38A10, SLC3A2, SLC43A2, SLC50A1, SLC7A7, SLC7A8, SLC8A1, SLC9A9, SLCO2B1, SMAD7, SMAP2, SMARCC2, SMC1A, SMDT1, SNRNP70, SNRPG, SNX18, SON, SP110, SPECC1, SPG7, SPINT2, SPNS2, SPNS3, SPP1, SPRED1, SRGAP1, SRGAP2, SRGAP2B, SRGAP2C, SRGN, SRPRA, SRRM2, SRSF3, SRSF5, SSR1, ST8SIA4, STAB1, STAT1, STAT2, STING1, SUB1, SUCNR1, SURF4, SUSD3, SUSD6, TACC1, TAGAP, TAL1, TAP1, TAP2, TBXAS1, TCF25, TGOLN2, TIAM1, TIMP1, TIPE2, TLE3, TLE4, TLN1, TLR6, TMBIM6, TMED10, TMED4, TMEM119, TMEM144, TMEM219, TMEM50B, TMEM80, TMF1, TMIGD2, TMSB10, TMSB4X, TMT1A, TNFRSF13C, TNFRSF21, TNFSF13B, TPCN1, TPM1, TPT1, TRA2A, TRAF3IP3, TREM2, TRIM22, TRIM25, TRIM38, TRIM69, TRIM8, TXNIP, TYMP, TYROBP, UBA52, UBA7, UBAC2, UBC, UBE2L6, UBL3, UNC93B1, UQCR10, UQCR11, UQCRB, UQCRH, USP53, USP8, UXS1, VASP, VEGFB, VPS29, VSIG4, VSIR, WASF2, WLS, XAF1, XBP1, XRCC5, YPEL2, ZBED5, ZC3HAV1, ZCCHC2, ZEB2, ZFHX3, ZFP36L1, ZKSCAN1, ZNF397, ZNF431, ZNF652, ZNF689, ZNF7, ZNF721, ZNF75A, ZNF785, ZNF791, ZNG1E, ZRANB2

Column: ALZ-21-e70930-s002.xlsx-Genotype_Venn_Data_-_Up-Gene
Genes (291): ABRACL, ACTG1, ADAR, AIF1, APOC1, APOC2, APOE, APOL6, ARL6IP4, ASAH1, ATOX1, ATP5F1D, ATP5F1E, ATP5MC2, ATP5MG, ATP5MJ, ATP5MK, ATP6V1F, B2M, BBLN, BIN1, BLOC1S1, BRI3, BST2, C1orf54, C6orf62, CCL2, CD151, CD47, CD74, CD83, CH25H, CHCHD10, CHMP5, CHORDC1, CIMAP1B, CKS2, CLEC7A, CLIC1, COMMD6, COPS9, COX4I1, COX6A1, COX6B1, COX6C, COX7A2, COX7B, COX7C, COX8A, CST3, CSTB, CYBA, DBI, DDIT3, DDX60, DDX60L, DNAJA1, DNPH1, DRAP1, DTX3L, DYNLL1, DYNLT1, EDF1, EEF1D, EIF1, EIF2AK2, EIF3E, EIF3K, ELF1, EPSTI1, ESD, FAU, FIS1, FRRS1, FTH1, FTL, FUOM, GNG5, GPR34, GPX4, H2AC6, H2AZ1, HBD, HERC5, HIGD2A, HLA-A, HLA-B, HLA-C, HLA-DMA, HLA-DPA1, HLA-DPB1, HLA-DQA2, HLA-DRA, HLA-DRB1, HLA-DRB5, HLA-F, HNRNPH1, HPSE, HSPA1B, HSPE1, HSPH1, IER3, IFI27, IFI35, IFI44, IFI44L, IFI6, IFIT1, IFIT2, IFIT3, IFIT5, IFITM2, IFITM3, IL1B, IRF1, IRF7, IRF9, ISG15, ITGAX, JUND, KCTD12, LAMTOR4, LAP3, LGALS3BP, LGALS9, LIMD2, LPAR6, LST1, LTC4S, LY6E, MAF, MAFB, MICOS13, MNDA, MRPL41, MT-ATP6, MX1, MX2, MYL6, MZT2B, N4BP2L2, NAGK, NAMPT, NAP1L1, NDUFA2, NDUFB1, NDUFB2, NDUFB4, NDUFS5, NDUFS7, NEDD8, NOP10, NT5C, OAS1, OAS2, OLR1, OST4, PARP10, PARP14, PARP9, PDPN, PFDN5, PFN1, PHF11, PLAAT3, PLEKHJ1, PLSCR1, POMP, PPIA, PPM1K, PSMA2, PSMB8, PSMB9, PSME1, PSME2, PTMS, RAB32, RABGAP1L, RACK1, RB1, RBX1, RGS1, RNF181, RNF213, RPL10, RPL11, RPL12, RPL13, RPL14, RPL15, RPL18, RPL18A, RPL19, RPL23, RPL24, RPL26, RPL28, RPL29, RPL30, RPL32, RPL34, RPL35, RPL35A, RPL36, RPL36AL, RPL39, RPL41, RPL7A, RPL8, RPL9, RPLP1, RPLP2, RPS10, RPS11, RPS12, RPS13, RPS14, RPS15, RPS15A, RPS16, RPS18, RPS19, RPS23, RPS24, RPS25, RPS26, RPS27, RPS27A, RPS28, RPS3, RPS4X, RPS4Y1, RPS5, RPS7, RPS8, RPS9, S100A11, SAMD9, SAMD9L, SAT1, SAT2, SCIN, SEC61G, SELENOH, SERF2, SGK1, SH3BGRL, SH3BGRL3, SHFL, SHISA5, SKP1, SMDT1, SNRPG, SOCS6, SP110, SPP1, SRSF3, STAT1, STAT2, SUB1, TAP1, TAP2, TASL, TIMP1, TMEM144, TMEM219, TMSB10, TMSB4X, TNFSF13B, TRA2A, TREM2, TRIM22, TRIM25, TRIM69, TYMP, TYROBP, UBA52, UBA7, UBE2L6, UNC93B1, UQCR10, UQCR11, UQCRB, UQCRH, VEGFB, VPS29, XAF1, ZC3HAV1, ZCCHC2, ZFP36L1, ZNF644

Column: ALZ-21-e70930-s002.xlsx-Genotype_Venn_Data_-_Down-Gene
Genes (542): A2M, AAK1, ABCA1, ABCG1, ABCG2, ABHD3, ABR, ACTR2, ACY3, ADAM9, ADAP2, ADCY7, ADGRG1, ADORA3, ADPGK, ADRB2, AFF3, AIG1, AKAP17A, ALOX5AP, ANKLE2, ANKRD12, ANKRD13D, AOAH, AP1B1, APBB1IP, APLP2, APMAP, APOC2, APP, APPL2, ARF1, ARF5, ARHGAP21, ARHGAP30, ARHGAP45, ARHGDIB, ARHGEF2, ARID3A, ARL11, ARL6IP5, ARMH4, ARPC1B, ASAH1, ASCC2, ATF6B, ATP2B1, ATP6AP2, BCO2, BHLHE41, BIN2, BLNK, BOD1L1, BTG1, C1QA, C2, C2orf68, C3, C3AR1, C5AR1, C5AR2, C5orf15, CACNB4, CALR, CANX, CAT, CBFA2T2, CBX6, CCDC88B, CCND1, CCR1, CCZ1, CD33, CD4, CD59, CD68, CD84, CD86, CDK11A, CDKN1B, CEBPB, CECR2, CFLAR, CHD7, CHN2, CHST12, CIRBP, CITED2, CLPTM1L, CMTR2, CNBP, COL8A2, COLGALT1, COQ2, CPED1, CPVL, CREG1, CRELD1, CRELD2, CSF1R, CSF2RA, CSF3R, CSGALNACT1, CST3, CTNND1, CTSB, CTSC, CTSL, CTSS, CTTNBP2NL, CX3CR1, CYBB, CYBC1, CYFIP1, CYSLTR1, CYTH4, DAAM1, DAB2, DAGLB, DDOST, DDX17, DDX39B, DDX3X, DDX5, DEGS1, DELE1, DENND11, DENND3, DEPTOR, DGKZ, DHRS3, DHRS7, DIAPH2, DISC1, DLEU7, DNAJB11, DNAJC10, DNAJC3, DOCK10, DOCK2, DOCK8, DUSP6, DYNC1I2, EEF1A1, EGFL7, EIF4A3, ELMO1, ELMOD3, EMB, ENG, ENTPD1, EPB41L2, EPN1, ERP29, ERP44, ETS2, ETV5, ETV6, EVL, EXOC7, FAM120AOS, FAM133B, FCGR1A, FCGR2A, FCGR3A, FCGRT, FCHSD2, FGD2, FGL2, FHIP2B, FKBP2, FMNL1, FOLR2, FOS, FOXN3, FRMD4A, FRMD4B, FSCN1, FUS, GAK, GAL3ST4, GALNT1, GALNT10, GATAD1, GATM, GCC2, GIMAP1, GIMAP4, GIMAP8, GLG1, GLIPR1, GNPTAB, GOLGB1, GPBAR1, GPN3, GRAMD1A, GRB2, H1-10, H4C3, H4C5, HAVCR2, HCK, HDLBP, HERC2, HERPUD1, HLA-DMB, HM13, HMGB1, HNRNPA1, HNRNPC, HNRNPL, HOOK2, HP1BP3, HPGDS, HSD17B12, HSP90AA1, HSP90AB1, HSP90B1, HSPA5, HSPA8, HSPD1, HSPH1, HTRA1, ICA1, ID2, IER3, IFNAR1, IFNGR1, IFT74, IGSF21, IGSF6, IKZF1, IL13RA1, IL6R, IL6ST, INAFM2, INPP5D, IPCEF1, IRF2BP2, IRF8, ITGAM, ITGB5, ITM2C, ITPR2, ITPRIPL2, IVD, JAG1, JUN, KANK2, KDELR2, KIAA0930, KIAA2013, KIF5B, KRTCAP2, KTN1, LAIR1, LAMP1, LAPTM5, LEPROT, LHFPL2, LILRB4, LMAN1, LMAN2, LPAR5, LPIN2, LRP1, LRRC4, LTC4S, LY86, LYVE1, M6PR, MACF1, MAFG, MAML2, MAN2B1, MANBA, MANF, MAP4K4, MCF2L, MEF2A, MEF2C, MERTK, MIA3, MIDEAS, MIF, MILR1, MIS18BP1, MKNK1, MLEC, MLLT6, MPHOSPH8, MPPE1, MRC1, MRC2, MSN, MT-CO1, MT-CO3, MT-CYB, MT-ND1, MT-ND3, MT-ND4, MT-ND5, MTDH, MTSS1, MYADM, MYO1F, MYO9B, NARS1, NCKAP1L, NCKAP5, NCOR1, NCOR2, NDRG2, NDUFA13, NDUFB1, NINJ1, NISCH, NPM1, NRP1, NRROS, NUDT3, OCIAD1, ODC1, OLFML3, OS9, OSBPL11, OTULINL, P2RX7, P2RY12, P2RY13, P3H2, P4HA1, P4HB, PABPC1, PABPC4, PARP1, PDIA3, PDIA4, PDIA6, PDK4, PGM2, PIK3IP1, PILRA, PIP5K1B, PJA2, PLAT, PLTP, PLXDC1, PMEPA1, PMS2, PNISR, PNN, PNRC1, POLD4, PPIB, PPM1F, PPP1R10, PPP1R3E, PPT1, PRAG1, PRH1, PRKCA, PRNP, PRPF38B, PRPF8, PSAP, PSMB10, PTAFR, PTGS1, PTPMT1, PTPRE, PTTG1IP, RAB3IL1, RASA4, RBM19, RBM23, RCN3, RCSD1, RENBP, RERE, RGL3, RGP1, RGS12, RHBDF2, RNASE6, RNF130, RNF145, RNF216, RNF41, RPL13A, RPL17, RPL36A, RPL37, RPL37A, RPL38, RPL7L1, RPN1, RPN2, RPS10, RPS17, RPS20, RPS21, RPS29, RPS6KA5, RRBP1, RSRP1, RTN3, RYR1, SALL1, SAMD1, SAMSN1, SARAF, SCN1B, SCPEP1, SDF2L1, SEC62, SEL1L, SELPLG, SEMA4D, SERPINB6, SF1, SF3B2, SFMBT2, SIGLEC10, SINHCAF, SIPA1, SIPA1L2, SLC12A9, SLC16A3, SLC1A3, SLC25A37, SLC2A5, SLC38A10, SLC3A2, SLC43A2, SLC50A1, SLC7A7, SLC7A8, SLC8A1, SLC9A9, SLCO2B1, SMAD7, SMAP2, SMARCC2, SMC1A, SNRNP70, SNX18, SOCS6, SON, SORT1, SPCS3, SPECC1, SPG7, SPINT2, SPNS2, SPNS3, SPRED1, SRGAP1, SRGAP2, SRGAP2B, SRGAP2C, SRGN, SRPRA, SRRM2, SRSF5, SSR1, ST6GAL1, ST8SIA4, STAB1, STING1, STOM, SUCNR1, SURF4, SUSD3, SUSD6, TACC1, TAGAP, TAL1, TAPBP, TBXAS1, TCF25, TGOLN2, TIAM1, TIPE2, TLE3, TLE4, TLN1, TLR6, TMBIM6, TMED10, TMED4, TMEM106A, TMEM119, TMEM50B, TMEM80, TMF1, TMIGD2, TMT1A, TNFRSF13C, TNFRSF21, TPCN1, TPM1, TPT1, TRAF3IP3, TRIM38, TRIM8, TSC2, TSPAN3, TXNIP, UBA2, UBAC2, UBC, UBL3, USP53, USP8, UXS1, VASP, VSIG4, VSIR, WASF2, WDR37, WLS, XBP1, XRCC5, YPEL2, ZBED5, ZEB2, ZFHX3, ZKSCAN1, ZNF397, ZNF431, ZNF652, ZNF689, ZNF7, ZNF708, ZNF721, ZNF75A, ZNF785, ZNF791, ZNG1A, ZNG1E, ZRANB2
